Gene lists read by software from the paper's tables and supplementary files (Rummagene). Names were converted to human gene symbols, whatever the organism studied; row order is not kept.

Genes (745): ABCA6, ABCB1, ABHD2, ABI3BP, ACIN1, ACTA2, ADAM12, ADAMTS12, ADGRA2, ADGRG1, ADGRG2, ADGRG6, ADGRL4, ADM, AEBP1, AHR, AK4, AK5, AKR1B1, AKR1C1, AKR1C3, ALCAM, ALDOC, ANAPC1, ANGPT1, ANGPTL2, ANK2, ANKRD1, ANKRD29, ANO10, ANPEP, ANTXR1, ANTXR2, ANXA5, ANXA6, ANXA8L1, AOX1, APCDD1, APH1B, APOL1, APOL2, APOL6, ARF4, ARL6IP5, ARPC1B, ARPC3, ARSB, ASAH1, ATAD2, ATAD5, ATG4C, ATP1B1, ATP8B1, AVPI1, B2M, B4GALNT1, BAMBI, BCAT1, BDKRB1, BDKRB2, BIRC3, BMERB1, BMPER, BPNT2, BUB1B, C1R, C1S, C1orf198, C2, C3, CA5B, CA9, CAB39L, CABLES1, CACNA1C, CACNA2D1, CACNA2D3, CALHM5, CAMK2N1, CARD16, CASP1, CASP4, CAV1, CCBE1, CCDC80, CCDC88C, CCL2, CCL5, CCND1, CD109, CD14, CD248, CD302, CD44, CD46, CD59, CD99, CDCP1, CDH1, CDH11, CDH17, CDH2, CDH6, CDK1, CDK2, CDSN, CEMIP, CENPW, CEP85, CFDP1, CFH, CFLAR, CGAS, CGNL1, CHCHD2, CHD7, CHMP4C, CHRDL1, CKS1B, CLDN11, CLEC2B, CLMP, CLSTN2, CLU, CMIP, CNIH3, CNOT10, COL11A1, COL12A1, COL1A1, COL1A2, COL3A1, COL6A1, COL6A2, COL6A3, COL8A1, COPZ2, COX6A1, COX6B1, CPA4, CPE, CPED1, CPQ, CPT1A, CPXM2, CRABP1, CREB3L1, CROT, CSF1, CSTB, CTBS, CTDSPL2, CTSB, CTSK, CTSO, CTSS, CTSZ, CXADR, CXCL1, CXCL10, CXCL12, CXCL2, CXCL6, CXCL8, CYB561A3, CYBRD1, CYLD, CYP1B1, CYP7B1, CYRIB, DAB2, DAPK1, DCDC2, DCN, DCTD, DDR2, DDX60, DDX60L, DENND2A, DEPTOR, DGKD, DKK3, DLGAP5, DOCK4, DOCK9, DPP4, DPYD, DPYSL3, DRAM1, DSE, DSEL, DSG2, DTL, DTX3L, DUSP10, DUSP6, DYNLT3, DZIP1, ECT2, EDIL3, EDNRA, EDNRB, EEF1A1, EEF1A2, EFEMP2, EGLN3, EIF2AK2, EIF5AL1, ELAPOR2, ELOVL7, EMP1, EMP3, ENO3, ENPP2, ENTPD1, ENY2, EPAS1, EPCAM, EPHX2, EPSTI1, ERAP1, ERAP2, ERMP1, ETV1, EXO1, EYA1, EZH2, EZR, F8A1, FADS2, FAM111A, FAM111B, FAM180A, FAM20C, FAM25G, FAP, FAS, FAT4, FBLN1, FBLN2, FBLN5, FBN1, FBN2, FBXO30, FBXO32, FCF1, FGF10, FGF2, FGF5, FGF7, FGFR1, FGFR2, FIBIN, FKBP5, FLRT2, FLRT3, FLT1, FMOD, FNBP1L, FOLH1, FRMD6, FST, FTH1, FTL, FYRD1, FZD3, FZD7, GABRA1, GABRQ, GALNT15, GALNT5, GAS1, GAS6, GASK1B, GBA1, GBP1, GBP2, GCLC, GCNT4, GGH, GINS4, GK, GLIPR1, GLRX, GNG11, GPC4, GPC6, GPHRB, GPNMB, GPR176, GREB1L, GREM1, GREM2, GRIA3, GSDME, GSTK1, GSTM3, GSTM5, GSTO1, GULP1, H1-5, H2BC12, H3C11, H4C5, HABP2, HAS2, HBEGF, HECW2, HERC5, HERC6, HES1, HGF, HIGD1A, HKDC1, HLTF, HMGB2, HMGN1, HNRNPA1, HOOK1, HOXA2, HOXA5, HOXA9, HOXD10, HSBP1, HSPA1A, IFI16, IFI27, IFI44, IFI44L, IFI6, IFIH1, IFIT1, IFIT2, IFIT3, IFIT5, IFITM1, IFITM2, IFITM3, IFNAR1, IGFBP4, IGFBP5, IGFBP6, IGFBP7, IL12A, IL1R1, IL24, IL6, IL6ST, IL7R, INTS7, IQGAP2, IRAK3, IRS1, ISM1, ITGA2, ITGA4, ITGA8, ITGBL1, ITPRID2, ITPRIPL2, JPH1, KCNJ2, KCNK2, KCNMA1, KIAA1191, KIT, KITLG, KRT18, KRT7, KRTAP1-5, KYNU, LACC1, LAMA2, LAMA4, LAMB2, LAYN, LGALS3BP, LHFPL6, LHX8, LIF, LIMA1, LIMCH1, LIPH, LOX, LOXL4, LPAR1, LPAR3, LPXN, LRP10, LRRK2, LRRN3, LTBP1, LTBP2, LUM, LY96, MAB21L1, MAB21L2, MAD2L1, MALT1, MAN1A1, MAP1A, MAPRE3, MASP1, MATCAP2, MCAM, MED12L, MET, MFGE8, MFSD6, MGLL, MGST1, MKX, MLLT11, MME, MMP1, MMP14, MMP2, MMP3, MPLKIP, MR1, MRC2, MRGPRF, MSC, MSRB2, MT2A, MTF2, MX1, MX2, MXRA5, MYADM, MYBL2, MYH9, MYL9, MYLK, MYO5B, MYOF, NAV3, NBPF10, NBPF15, NCAM1, NCAPG, NDC80, NDUFA5, NDUFC2, NDUFS5, NECTIN3, NEO1, NEXN, NFKB1, NIBAN2, NID2, NIPAL1, NIPAL2, NPIPB3, NPNT, NPR2, NQO1, NR2C2AP, NR4A2, NRCAM, NRP1, NT5E, NUF2, NUPR1, OAS1, OAS2, OAS3, OGFRL1, OLFML1, OPTN, P4HB, PAK2, PAMR1, PANX1, PAPPA, PARD3B, PARP14, PARP4, PARP9, PCDH18, PCNX4, PCOLCE, PCOLCE2, PDCD1LG2, PDE4DIP, PDE7B, PDGFRA, PDGFRB, PDK3, PDZK1, PDZRN3, PELI1, PGF, PGM2, PGRMC1, PHF11, PHKA1, PHLDA1, PIK3C2B, PIK3CB, PIK3IP1, PITPNC1, PKP2, PLA2G4A, PLAT, PLAU, PLCB4, PLCE1, PLEKHM1, PLK1, PLPP3, PLPPR5, PLS1, PMEL, POLA1, POPDC3, POSTN, PPP1R9A, PRCP, PRIM1, PRKAA2, PRKCI, PRKG1, PRNP, PRPF38A, PRRX1, PRSS12, PRTFDC1, PSD3, PSG4, PSMB8, PSTPIP2, PTGES, PTGFR, PTGR1, PTGR2, PTGS1, PTGS2, PTN, PTX3, QPCT, RAB1B, RAB27B, RAB3B, RABL2A, RAD21L1, RARRES2, RASA3, RBL1, RBMS1, RBP1, RCN1, RDH10, RECK, RETSAT, RFC1, RGCC, RGMB, RGPD5, RIGI, RIPK3, RND3, RNF185, RNF19A, RNF213, RNF43, ROBO1, RPL15, RPL21, RPL26, RPL36AL, RPL41, RPLP1, RPS23, RPS25, RPS27, RPS28, RSAD2, RSU1, RXFP1, S100A11, S100A4, SACS, SAMD9, SAMD9L, SAMHD1, SAV1, SBDS, SCFD2, SCN9A, SDCBP, SEC22C, SECTM1, SEL1L3, SEMA3A, SEMA7A, SERPINA1, SERPINB2, SERPINF1, SERPING1, SGCB, SGCD, SGIP1, SH3KBP1, SHC3, SHLD2, SINHCAF, SLC14A1, SLC15A3, SLC16A6, SLC16A7, SLC17A7, SLC22A4, SLC24A2, SLC24A3, SLC2A10, SLC35F5, SLC38A2, SLC38A5, SLC44A4, SLC4A4, SLC7A14, SLCO2A1, SLFN5, SLIRP, SLIT2, SMPD1, SMURF2, SNAI2, SNRPG, SNX10, SNX19, SNX33, SOCS2, SOD2, SP100, SPAG5, SPARC, SPATA13, SPATA18, SPC25, SPON2, SPRY2, SQSTM1, SRPX, SRPX2, STAMBPL1, STAT2, STAT4, STC1, STC2, STEAP1, STEAP1B, STK26, STRBP, STS, SUB1, SUCLA2, SVEP1, SVIL, SYT11, TAGLN, TAP2, TATDN1, TBC1D1, TBC1D3F, TBX3, TCTN3, TENT5A, TES, TFAP2A, TFAP2C, TFPI, TFPI2, TGFBI, TGFBR1, THBS1, THBS2, THY1, TIMMDC1, TIMP1, TINAGL1, TLN1, TMBIM6, TMEM119, TMEM123, TMEM140, TMEM14B, TMEM167A, TMEM176A, TMEM45A, TMEM47, TMTC1, TMX2, TNC, TNFAIP6, TNFRSF10B, TNFRSF11B, TNFRSF19, TOPBP1, TPD52, TPM2, TRIM16, TRIM22, TRIM24, TRPA1, TSPAN12, TSPAN7, TSPYL5, TTC3, TUBGCP4, TUFT1, TWIST2, UBB, UBE2D3, UCHL1, UFM1, UIMC1, USP12, USP18, USP53, VAMP8, VCAN, VEGFC, VGLL3, VIM, VLDLR, VRK1, WASHC2A, WASHC2C, WDHD1, WDR76, WIPI1, WNT5A, WNT5B, XAF1, XG, ZBTB38, ZC3H12C, ZEB2, ZNF521, ZNF587, ZNF669, ZNF711, ZNF83
Column: pone.0127286.s004.docx-0-symbols
Caption: **S1 Table**  List of up and downregulated genes in HGF/CEMP1 vs HGF.(DOCX)  Click here for additional data file

Paper: PMC4444236
